Paper: PMC10306434
Gene lists read by software from the paper's tables and supplementary files (Rummagene). Names were converted to human gene symbols, whatever the organism studied; row order is not kept.

Column: jco-41-3545.pdf-8-CTCF
Genes (6): JAK1 DNM2 CHD4 LMO2 RPL22 LMO1
